Paper: PMC12818251
Source: Rummagene, which extracts columns of genes from supplementary tables. Genes are given as human symbols even where the study used another organism, and not in the table's order.

Column: mmc1.pdf-7-Unnamed_1; mmc2.pdf-15-Unnamed_1
Genes (16): ZNF283, KRTAP10-11, ZNF717, KRTAP4-7, OR2L8, PCDHA8, MINDY1, PCDHA10, OR8H2, MUC6, BDP1, MUC17, MRC2, KRTAP10-10, ZNF681, PDE4DIP
